Source: Rummagene, which extracts columns of genes from supplementary tables. Genes are given as human symbols even where the study used another organism, and not in the table's order.

Genes (146): ABR, NTRK1, NCF4, AR, AMD1, SMAD3, GGT1, NRG1, TSHR, AAMP, ARSA, GATA3, THRB, PGD, HRH1, CYSLTR1, NFE2L2, TPMT, SLC19A1, MYC, CDK4, UBR1, MT1F, CDK2, CYBA, BNIP2, USP1, CDK6, TG, ALOX5, PTGDR, HNMT, TEK, NPC1, ABCB7, ALOX15, SLC6A4, F2RL1, HYAL2, HSD17B10, AANAT, ABCC1, ATF5, CLOCK, POLI, CHRM5, CYP2C8, KCNMA1, KCNH2, SOAT1, CYP2D6, PRL, TPSD1, CYSLTR2, PKM, TSC22D3, MPO, PYGL, SDS, MBP, BCL2L11, IL2RA, ITGB2, VDR, ABCB1, NR5A1, GLP1R, CHKA, PTPRC, CTLA4, ADRB1, CCND1, APOE, ALK, NFATC1, BIRC5, SMO, KDM4A, FPR1, NOS2, HSP90AA1, NR3C2, SLC24A4, GLCCI1, RPS19, HTR7, POLB, TYMS, GMNN, RARA, KCNA5, CTNNB1, RET, VWF, IFNG, BPI, EHMT2, IGF2R, CYP3A5, ABCF1, SLC2A4, HSPA8, KAT2A, HPGDS, LTA4H, CRISPLD2, S100P, SERPINE1, MLLT3, HRH2, NOS3, JAK3, ADCY9, STS, PLA2G4A, CHRM3, RELA, HPGD, CD86, POLH, CD28, GLS, VEGFA, POLK, TP53, ANXA1, MAPK1, GSTM1, NR1I2, BAZ2B, GSTP1, AARS1, TGFBR3, JUNB, ATAD5, LIF, S100A10, HIF1A, VCAM1, IRS2, RAB9A, ADRB2, NCOA3, PZP, NR3C1, SAG
Column: 41598_2025_15331_MOESM1_ESM.xlsx-Table1-Unnamed_2

Genes (139): POLH, KDM4A, PZP, GMNN, GGT1, GLP1R, CYSLTR2, NCOA3, ALK, KCNH2, F2RL1, AAMP, CD86, CDK2, SDS, KCNA5, BNIP2, TPMT, PLA2G4A, TPSD1, ATF5, BAZ2B, VWF, PYGL, VCAM1, CHRM3, NTRK1, NRG1, CYP3A5, CYSLTR1, PGD, ARSA, LIF, HNMT, HIF1A, GSTM1, IFNG, EHMT2, PKM, GATA3, NFE2L2, UBR1, VDR, SMAD3, ADRB2, HRH2, RARA, NR3C1, BIRC5, SOAT1, CYP2C8, NR3C2, CYP2D6, RET, SLC2A4, POLB, HPGDS, PTPRC, NCF4, TSHR, CHRM5, NOS3, BCL2L11, MBP, IGF2R, ABCF1, ADRB1, SLC6A4, FPR1, HPGD, CTLA4, VEGFA, ALOX15, GLCCI1, MYC, ABCC1, ITGB2, ATAD5, IRS2, S100P, CHKA, HTR7, LTA4H, AANAT, AARS1, JAK3, IL2RA, CDK4, PTGDR, ALOX5, AR, GSTP1, TYMS, MT1F, TGFBR3, AMD1, ABR, CCND1, SLC19A1, PRL, RELA, NFATC1, CD28, SAG, ADCY9, MLLT3, HRH1, S100A10, CLOCK, JUNB, MPO, BPI, MAPK1, SERPINE1, POLI, CDK6, THRB, TP53, SMO, HSPA8, CYBA, NPC1, GLS, ABCB7, SLC24A4, RPS19, TG, CRISPLD2, HSP90AA1, ANXA1, CTNNB1, USP1, KAT2A, KCNMA1, NR1I2, TEK, ABCB1, TSC22D3, NOS2
Column: 41598_2025_15331_MOESM1_ESM.xlsx-Table5-Unnamed_14; 41598_2025_15331_MOESM1_ESM.xlsx-Table6-Unnamed_4

Genes (135): HRH2, GMNN, S100P, AANAT, FPR1, PKM, GLP1R, AR, ABCB1, SDS, HSP90AA1, EHMT2, TEK, NR1I2, VCAM1, POLB, SLC19A1, IFNG, CHRM3, JAK3, GGT1, ALK, CDK4, CTLA4, KCNMA1, HPGD, NR3C1, ITGB2, CYP2C8, ADRB2, KCNH2, NCF4, MYC, BPI, GSTM1, NCOA3, SMAD3, BNIP2, USP1, UBR1, SOAT1, TG, PZP, ALOX5, SLC2A4, ABR, NOS3, TGFBR3, CDK2, CCND1, CDK6, KDM4A, CTNNB1, ABCC1, IL2RA, AAMP, CYSLTR2, TYMS, GLCCI1, PGD, KAT2A, POLH, CD86, NPC1, HIF1A, GATA3, RET, GSTP1, ARSA, ATF5, PTGDR, KCNA5, CLOCK, THRB, MBP, RELA, POLI, AMD1, HPGDS, HRH1, MPO, CHKA, CRISPLD2, ALOX15, GLS, SMO, CYSLTR1, RPS19, VWF, NFATC1, NFE2L2, BCL2L11, HNMT, TSHR, ADRB1, IGF2R, AARS1, CD28, MLLT3, F2RL1, TSC22D3, S100A10, NOS2, RARA, ABCF1, VDR, ANXA1, JUNB, BAZ2B, SLC24A4, TPMT, PLA2G4A, PTPRC, NRG1, LTA4H, SERPINE1, NR3C2, IRS2, NTRK1, MT1F, MAPK1, PYGL, CYP2D6, SLC6A4, CYP3A5, SAG, BIRC5, TPSD1, HSPA8, VEGFA, ADCY9, TP53, PRL, ATAD5, CYBA
Column: 41598_2025_15331_MOESM1_ESM.xlsx-Table7-Unnamed_4

Genes (108): AMD1, POLI, SLC24A4, ALOX5, HPGD, RPS19, NCOA3, BPI, ATAD5, KAT2A, ARSA, IGF2R, SMAD3, IRS2, PTPRC, F2RL1, IFNG, AANAT, HSP90AA1, AAMP, NOS2, KCNA5, TPSD1, USP1, NRG1, ABCC1, CTNNB1, RELA, MT1F, EHMT2, TSHR, ABR, CYSLTR2, CCND1, JUNB, BAZ2B, CD86, MAPK1, CD28, CRISPLD2, S100P, GSTM1, SMO, MYC, PLA2G4A, RARA, KDM4A, LTA4H, ADRB1, TGFBR3, HNMT, ABCB1, RET, PTGDR, NR3C1, BNIP2, AARS1, ITGB2, MPO, NFE2L2, CYP2C8, UBR1, ADRB2, MBP, NOS3, TPMT, S100A10, CHKA, GLCCI1, FPR1, CDK2, NPC1, GLS, IL2RA, BCL2L11, ABCF1, GLP1R, VEGFA, ATF5, HPGDS, SAG, VDR, ALOX15, POLB, GSTP1, CLOCK, BIRC5, MLLT3, NTRK1, CYP2D6, GMNN, TG, KCNMA1, GGT1, ANXA1, VWF, CYBA, NR1I2, NR3C2, SDS, KCNH2, PGD, SOAT1, VCAM1, TEK, THRB, NFATC1, TP53
Column: 41598_2025_15331_MOESM1_ESM.xlsx-Table8-Unnamed_4

Genes (51): POLB, TP53, CLOCK, CYP2D6, CYP2C8, HSP90AA1, CYSLTR2, HNMT, SDS, KAT2A, GLS, TGFBR3, NCOA3, TPMT, VCAM1, IRS2, TG, KCNMA1, IGF2R, NFATC1, VWF, VDR, MAPK1, TSHR, MPO, ITGB2, EHMT2, ABCF1, GSTM1, TPSD1, AMD1, ALOX15, GGT1, BAZ2B, KDM4A, HPGD, BCL2L11, NR1I2, NRG1, JUNB, CCND1, MT1F, RELA, FPR1, KCNH2, SAG, GLP1R, ATF5, NTRK1, S100A10, F2RL1
Column: 41598_2025_15331_MOESM1_ESM.xlsx-Table9-Supplementary_Table_9_51_genes_for_Enrichment_analysis; 41598_2025_15331_MOESM1_ESM.xlsx-Table11-Unnamed_1

Genes (8): ITGB2, POLB, HPGD, KAT2A, CYP2C8, GLS, TSHR, BAZ2B
Column: 41598_2025_15331_MOESM1_ESM.xlsx-Table14-Supplementary_Table_14_Molecular_docking_analysis_of_protein-small_molecule_interaction

Genes (11): CLOCK, TSHR, AMD1, BAZ2B, CYP2C8, POLB, HPGD, GLS, ITGB2, KAT2A, TG
Column: 41598_2025_15331_MOESM1_ESM.xlsx-Table15-Unnamed_1

Paper: PMC12370938
